Gene lists read by software from the paper's tables and supplementary files (Rummagene). Names were converted to human gene symbols, whatever the organism studied; row order is not kept.

Genes (21): BMAL1, E2F1, ETS1, FOXM1, FOXP3, GATA1, GLIS3, HMGB1, KLF4, NANOG, NR3C1, NR3C2, NRF1, REST, SOX17, SOX2, TAL1, TFCP2L1, YY1, ZFX, ZNF423
Column: 41380_2023_1960_MOESM8_ESM.xlsx-TF_analysis_-_males-Supplementary_Data_6a_Transcription_factor_analysis_-_male_broad_MDD_GWAS_Metacore
Caption: highly enriched amongst the genes from both the male- and female-specific GWASs (Supplementary Data **S6A, B**)  Supplementary Data 6

Genes (44): ARX, ATOH7, BMAL1, CARF, CC2D1A, CREB1, CTCF, DLX1, DLX2, DLX5, ELF5, ETS1, FOXM1, FOXP3, GATA1, GLIS3, HMGB1, HOXB8, HOXD1, IRF1, KLF16, KLF4, MYRF, NANOG, NR3C1, NRF1, PATZ1, REST, RFX5, RFXANK, RFXAP, SMAD1, SOX17, SOX2, TAL1, TEAD1, TFCP2L1, TFE3, UBTF, VDR, VSX2, YY1, ZBTB20, ZEB1
Column: 41380_2023_1960_MOESM8_ESM.xlsx-TF_analysis_-_females-Supplementary_Data_6b_Transcription_factor_analysis_-_female_broad_MDD_GWAS_Metacore
Caption: highly enriched amongst the genes from both the male- and female-specific GWASs (Supplementary Data **S6A, B**)  Supplementary Data 6

Genes (17): ASTN1, B3GLCT, ELAVL4, GRM5, H2BC15, H3C12, HLA-B, KCNQ5, MAML3, MOG, NKAPL, SGIP1, SORCS3, TMEM106B, UBE4A, WIPI1, ZNF184
Column: 41380_2023_1960_MOESM3_ESM.xlsx-Comparison_of_4_GWASs-Unnamed_1
Caption: for mental health difficulties from either a general practitioner or psychiatrist (see Supplementary Table **S1**)  Supplementary Data 1

Paper: PMC10611579
